Gene lists read by software from the paper's tables and supplementary files (Rummagene). Names were converted to human gene symbols, whatever the organism studied; row order is not kept.

Genes (265): ACTL6A, ADAM9, ANKRD46, AP1S1, AP3M2, APH1A, ARF6, ARFGEF1, ARID4B, ARMC1, ASH2L, ASPH, ATAD2, ATP6AP2, ATP6V1C1, AZIN1, B3GALNT2, BAG4, BCLAF3, BRF2, BROX, C4B, C8orf76, CCDC59, CCND1, CCNE2, CD46, CD55, CENPF, CFAP418, CFL2, CLDN15, COPS5, COX6C, CPLANE1, CRISPLD1, CSPP1, CXorf38, DCAF13, DDHD2, DEPTOR, DERL1, DMAC2L, DPY19L4, DSCC1, DYRK3, EBAG9, EIF1AX, EIF2D, EIF4EBP1, ELK4, ENSA, ENY2, EPHB4, ERLIN2, ESRP1, ESRRG, FAM120C, FBXO21, FBXO33, FBXO43, FBXW8, FGD1, FGFR1, FIS1, FLVCR1, FZD6, GABPB2, GDAP1, GEMIN2, GINS4, GK, GNL3L, GOLGA7, GOLPH3L, GPATCH2, GRHL2, HOOK3, HSD17B10, HUWE1, IKBKB, IKBKE, INTS8, IQSEC2, JPH1, KAT6A, KCNH1, KDM5C, KLF10, KLHDC1, KLHDC2, KLHL12, KRABD4, L2HGDH, LACTB2, LAPTM4B, LETM2, LGR6, LIFR, LIN7A, LRP12, LRRCC1, LSM1, LTO1, LYST, MAL2, MAPKAPK2, MCL1, MCM4, MCMDC2, MDM4, MED13L, MED14, METTL25, MIA2, MIA3, MRPL13, MRPS21, MTBP, MTDH, MYBL1, MYC, NCALD, NCOA2, NDUFAF6, NDUFB9, NDUFS8, NDUFV1, NEK2, NEMF, NIPBL, NTAQ1, NUCKS1, NUP155, NXT2, OTUD7B, OXR1, PABPC1, PCMTD1, PDE4DIP, PDP1, PFKFB2, PHF8, PI15, PLEKHF2, PLOD3, PLPBP, PLXNA2, PNN, POLB, POLR2K, POP1, PPFIA4, PPP1R12B, PPP1R15B, PREX2, PRKDC, PROX1, PRPF3, PTDSS1, RAB11FIP1, RAB2A, RAB3GAP2, RAD54B, RALGPS2, RASSF5, RBM12B, RDH10, RFC5, RIBC1, RNF139, RNF170, RNF19A, RNFT2, RPL30, RPL7, RPRD2, RPS6KA3, RPS6KC1, RRM2B, RRP15, RUNX1T1, SBSPON, SEC23A, SERTAD4, SF3B4, SGK3, SHCBP1, SKP2, SLC12A9, SLC20A2, SLC25A32, SLCO5A1, SMC1A, SMIM19, SNX16, SNX6, SOS2, SOX13, SPAG1, SPIDR, SPRING1, SQLE, SRGAP2, SRRT, STAU2, STK3, SUB1, SUDS3, TAB3, TAF1A, TAF2, TARS2, TATDN1, TBC1D31, TBCE, TERF1, TGFB2, THAP1, TIMM17A, TM2D2, TMEM47, TMEM65, TMEM67, TMEM70, TP53INP1, TRAM1, TRAPPC6B, TRIQK, TSPYL2, TSR2, TYW2, UBE2T, UBE2V2, UBE2W, UBR5, UNC93B1, UQCRB, UQCRFS1, USH2A, USP13, UTP25, VCPIP1, VCPKMT, VDAC3, VGF, VIRMA, VPS13B, VPS45, VSIG10, WDR70, WNK3, WSB2, XKR9, YOD1, YWHAZ, ZC2HC1A, ZDHHC11, ZFR, ZHX1, ZNF572, ZNF674, ZNF706, ZNHIT1, ZXDB
Column: MOL2-16-846-s006.xlsx-CNV_Gain-Unnamed_5
Caption: RB1 (Fig. 4), while the MetA and MetC subtypes showed no consistent CNVs (Table **S7**)  Table S7. Copy number variation (CNV) gains and losses of coding regions in relation to corresponding transcript levels and estimated fractions of metastasis subtypes A‐C (MetA‐C) in samples of the Quigley, Abida polyA and Abida capture cohorts  Click here for additional data file

Genes (8): ACTL6A, ANKRD13D, CLCF1, KDM2A, POLD4, SSH3, TBC1D10C, USP13
Column: MOL2-16-846-s006.xlsx-CNV_Gain-Unnamed_10

Genes (202): ABCC4, ACOT9, ACVR2A, AKAP11, AKAP17A, ALG11, ALG5, AR, ARHGEF5, ARL11, ARSD, ASMTL, ATP6AP2, ATP7B, ATP9B, BCLAF3, BCOR, BORA, BRCA2, CA5B, CAB39L, CASK, CCDC122, CD99, CDADC1, CDH1, CDKN1B, CKAP2, CKMT1B, COG3, COG6, COMMD6, CREBL2, CTPS2, CXXC1, CXorf38, DCLK1, DDX3X, DDX3Y, DDX47, DHRS12, DHRSX, DIS3, DNAJC15, DNAJC3, DUSP16, DYM, EBLN2, EBPL, EIF1AX, EIF1AY, EIF2S3, ELF1, EMP1, EPS8, ESD, FAM124A, FAM234B, FNDC3A, FOXO1, FUNDC1, GAREM1, GEMIN8, GGACT, GPALPP1, GPM6B, GPR18, GPR180, GPR183, GPR82, GTF2F2, GTF2IRD2B, GTPBP6, H2AJ, H4C16, HDHD2, HNMT, HNRNPA1L2, IER3IP1, IL3RA, INTS6, ITM2B, KBTBD6, KBTBD7, KCNRG, KDM5D, KLF5, KPNA3, KRABD4, LACC1, LCP1, LPAR6, LRCH1, MAOA, MBD1, MBD2, MED14, MED4, MOSPD2, MRPS31, MSL3, MTRF1, MYO5B, MZT1, N4BP2L2, NAA16, NEK3, NEK5, NHLRC3, NLGN4Y, NUDT15, NUFIP1, OFD1, ORC4, PDHA1, PDIA3, PDPR, PDS5B, PDZRN3, PHF11, PHKA2, PHLPP1, PIAS2, PIBF1, PIGA, PLCXD1, POLA1, POLI, PPIP5K1, PPP2R3B, PPP4R2, PRDX4, PRKX, PROSER1, RAB27B, RAB9A, RAI2, RB1, RBBP7, RCBTB1, RCBTB2, RFC3, RFXAP, RNASEH2B, RNF125, RPS6KA3, RYBP, SAT1, SCML1, SETDB2, SH3KBP1, SHQ1, SLC25A15, SLC25A26, SLC25A30, SLC25A6, SLC9A7, SMAD2, SMAD7, SPOPL, SPRYD7, STARD13, STRAP, SUCLA2, SUGT1, SUPT20H, SYAP1, TBC1D4, TCEANC, TDRD3, TGDS, THSD1, TMEM231, TMSB4X, TPT1, TRAPPC2, TRAPPC8, TRIM13, TSC22D1, TXLNG, TXNL1, UBAC2, UCHL3, UFM1, UGGT2, USP27X, USP9X, USP9Y, UTP14C, UTY, VPS36, VWA8, WBP11, WBP4, WDFY2, WDR7, ZBED1, ZC3H13, ZFP90, ZFX, ZNF674, ZRSR2
Column: MOL2-16-846-s006.xlsx-CNV_Loss-Unnamed_5

Genes (48): ACAA1, ACP3, ACP6, ALDH1A3, ALDH6A1, ATP2C1, CANT1, CDH1, CDS1, COG3, CPNE4, CRELD1, DHRS7, ENTPD5, ENTPD6, FAM174B, FICD, GREB1, GTF3C1, H2AJ, HPN, IVD, KLK2, KLK3, NAAA, NECAB3, NHERF1, NWD1, PLA2G4F, PLPP1, REXO2, RNF41, SC5D, SCCPDH, SEC22C, SEC23B, SECISBP2L, SLC25A17, SLC35A3, SLC37A1, SLC39A6, SLC4A4, SLC9A2, STEAP2, SUOX, TSPAN1, VIPR1, XBP1
Column: MOL2-16-846-s003.xlsx-Table_S2-Table_S2_Gene_transcripts_used_for_classification_of_the_metastasis_subtypes_A-C_MetA-C
Caption: 180 MetA‐C differentiating genes, 157 transcripts were further selected as consistently MetA‐C associated (Table **S2**)  Table S2. Gene transcripts used for classification of the metastasis subtypes A‐C (MetA‐C)  Click here for additional data file

Genes (52): ASPM, AUNIP, BUB1, CCNA2, CCNB1, CCNB2, CDC20, CDC45, CDCA3, CDCA4, CENPF, CENPL, CENPW, CKS1B, CKS2, DDX39A, DEK, ECT2, GAS2L3, HMGB2, HROB, KIF11, KIF15, KIF20A, KIF23, KIFC1, LIN9, LSM2, MAD2L1, MCM10, MCM2, MCM7, MEST, MSH6, NCAPG, NUSAP1, OIP5, PARPBP, PSRC1, RACGAP1, RFC5, RMI2, SACK1D, STIL, STMN1, TOP2A, TPX2, TTK, TUBB, UBE2C, UNG, USP1
Column: MOL2-16-846-s003.xlsx-Table_S2-Unnamed_1

Genes (54): AEBP1, ARHGAP23, ARHGEF6, BMP1, C1QTNF5, C1orf54, CAV1, CD93, CDH5, CLDN5, CLIP3, COL6A2, COL6A3, COX7A1, CYYR1, DDR2, DPYSL2, ENG, EVA1B, FERMT2, FGD5, FNDC1, FXYD5, GAS6, GIMAP4, GIMAP8, GJA4, GYPC, ICAM2, IGFBP4, ITGA5, JAM3, MSN, NAALADL1, NCKAP5L, NINJ2, PDGFRB, PECAM1, PLCG2, PLCL2, RAB31, RASIP1, SH2B3, SH3KBP1, SLIT3, SRPX2, STAB1, STOM, TCF4, TEK, TPM2, TPST2, VAMP5, VSIR
Column: MOL2-16-846-s003.xlsx-Table_S2-Unnamed_2

Paper: PMC8847984
